Gene lists read by software from the paper's tables and supplementary files (Rummagene). Names were converted to human gene symbols, whatever the organism studied; row order is not kept.

Genes (12): BRCA2 MLH1 PMS2 BRCA1 APC PTEN MSH2 NF1 CDH1 VHL STK11 CDKN2A
Column: 12920_2021_1059_MOESM2_ESM.docx-0-Gene
Caption: The pipeline was validated with the 36 CNV positive control samples. Only the 1**2**  Additional file 2. CNV findings (with genomic positions) in 36 control samples

Genes (15): RB1 MLH1 CDKN2A MSH6 CDC73 NF1 NF2 BRCA2 ATM PMS2 RAD51C MSH2 PTCH1 DICER1 BRCA1
Column: 12920_2021_Article_1059.nxml--Gene_name; 12920_2021_1059_MOESM4_ESM.docx-0-Gene
Caption: of the CNV detection pipeline in routine work of our diagnostic lab in August **2**  Genes with CNVs identified in routine diagnostic samplesATMBRCA1BRCA2CDC73CDKN2ADICER1MLH1MSH2MSH6NF1NF2PMS2PTCH1RAD51CRB1PTKAR1A

Paper: PMC8406611
